Paper: PMC10067779
Source: Rummagene, which extracts columns of genes from supplementary tables. Genes are given as human symbols even where the study used another organism, and not in the table's order.

Column: 13619_2022_Article_155.nxml--Vertebrate
Caption: have yielded exciting advancements, including the identification of several organelles and conserved pathways (Table **3**)  Regulators during neural regeneration in C. elegans and Drosophila and their mammalian homologuesMAP3K12MAPK10, MAPK8MAPK8IP3, SPAG9PSD3TAC1DCLK1MAP3K9BRCA2LDB3; PDLIM5; PDLIM7IGF1RFOXOPTENTORMIRO/TRIM71AGO2ABCA3MMP14; MMP15; MMP16PXDNRAB27ATMPRSS15TYRO3DDR1; DDR2SHC1
Genes (17): ABCA3, AGO2, BRCA2, DCLK1, IGF1R, MAP3K12, MAP3K9, PSD3, PTEN, PXDN, RAB27A, RORC, SHC1, TAC1, TMPRSS15, TRIM71, TYRO3
